Paper: PMC4108358
Gene lists read by software from the paper's tables and supplementary files (Rummagene). Names were converted to human gene symbols, whatever the organism studied; row order is not kept.

Column: pone.0102555.pdf-4-Gene_Name
Genes (14): AMTN, B3GALT5, BIN3, CAPN15, CTLA4, ENTREP2, HERC2, INPP5A, MAD1L1, OR2H1, PYDC2, RAMP3, TGFBR3, TRAPPC12

Column: pone.0102555.pdf-5-Gene_Name
Genes (24): AGPAT4, APBA1, ARHGAP11B, ASAH2, ATP4B, BRDT, COLEC11, CRPPA, DEGS2, ESYT2, GNAS, ITIH3, MAFB, PLEKHG4B, PRKAR1B, SCN1A, SORBS2, SOS1, SSTR4, SYTL3, TOX2, TTLL7, VPS11, ZNF681

Column: pone.0102555.s003.docx-0-REF_NAME
Caption: subjects, 441 corresponding to autosomal loci; with 204 presenting increased methylation (Table 2 and **Table S1**)  Complete list of differentially methylated genes.(DOCX)  Click here for additional data file
Genes (408): ABR, ACACA, ACTL9, ACTN2, ADAM19, ADARB1, ADGRA2, AFAP1, AFG2B, AGAP1, AGO2, AGPAT4, AKAP11, AKAP12, ALG5, ALKAL1, AMTN, ANKLE2, ANKRD11, ANKRD28, ANO6, ANP32A, AP2B1, APBA1, APOBEC3C, APP, ARHGAP11B, ARHGEF10, ARMC8, ASAH2, ASIC1, ASXL3, ATP11A, ATP4B, B3GALT5, B4GALT2, BAK1, BCAP29, BCAR1, BCL2A1, BCL7A, BIN3, BLOC1S6, BOP1, BPHL, BRDT, BTNL8, C17orf75, C20orf96, C5orf58, CACNA1A, CACNA1G, CACNG6, CACYBP, CAPN15, CAPN2, CAPRIN2, CBLN2, CBX4, CCBE1, CCDC28B, CCDC38, CCND2, CCNJL, CCR9, CDC14A, CDC34, CDX2, CELF2, CELF4, CETN1, CFAP46, CFAP61, CGN, CHAF1B, CHLSN, CIRSR, CKB, CLCN3, CLN5, CNGA3, COL11A2, COL1A1, COLEC11, COMT, COPS3, CORO1A, COX19, CPA2, CPNE6, CPT2, CREM, CTLA4, CTNND2, CTPS2, CYB561, CYTH3, DCHS2, DCP1A, DDX11, DEFB106B, DEGS2, DGKQ, DIP2C, DISP3, DLGAP2, DNAH17, DNAJC13, DOC2B, DOCK1, DOCK4, DPAGT1, DPYSL2, DROSHA, DSCAM, DTL, DYNC1I2, ECI2, EGR3, EID2, EIF4A1, ELOVL6, ENTPD4, ENTREP2, ESYT2, FAM162A, FAM227B, FAM234A, FBXO41, FGF14, FGFRL1, FIS1, FIZ1, FKBP1B, FKBP7, FLAD1, FOXN3, FOXO4, FUT2, GAK, GALNS, GATD3, GCFC2, GNAS, GNL2, GNPDA1, GPATCH1, GPM6A, GPR148, GRB2, GRIA4, GRIN2D, GRK5, GRK6, GTF2H5, GUCY1A1, H2AC20, HERC2, HEXIM2, HK2, HMMR, HNRNPA1, HSD11B1L, ID1, IDH1, IGSF9B, INPP5A, INTS1, IPO11, IQCE, IRF5, ITGA8, ITIH3, JDP2, KAT6A, KCMF1, KCND2, KCNG4, KCNN2, KDM5C, LEPROTL1, LHFPL3, LINGO3, LMAN2L, LRP1B, LRTOMT, LYNX1, MAD1L1, MAFB, MAGI2, MAN2B2, MAN2C1, MAP3K10, MBD2, MEAF6, MEAK7, MFHAS1, MICU2, MMEL1, MMP2, MMP24, MRPL44, MRPS31, MRPS35, MTCH2, MTCL2, MUC6, MXRA5, MYO5A, NADSYN1, NDC80, NDUFA2, NDUFA6, NDUFB7, NEMF, NET1, NKX6-3, NOL4, NOTCH4, NPHS2, NPSR1, NR1D1, NRCAM, NTNG1, NXN, OAZ3, OR11A1, OR2H1, OSBPL5, PACS2, PAIP2B, PARP4, PCBP2, PDIA5, PEBP1, PEX3, PEX7, PGAP6, PGCKA1, PGM1, PIGG, PIGP, PIK3AP1, PIK3R1, PITPNB, PLA2G4E, PLEKHG4B, PLPPR3, PLRG1, POLI, POLR1G, POLRMT, POMT1, POU4F3, PPARG, PPP1CC, PPP2R5C, PPP4R3B, PRDM10, PREPL, PRICKLE1, PRIM1, PRIMPOL, PRKAG2, PRKAR1B, PRRT3, PRXL2B, PSD, PTPRN2, PYDC2, R3HDM4, RAB28, RAB36, RAB40C, RABGGTA, RAMP3, RBCK1, RBFA, REEP5, REXO1, RFFL, RGS12, RNF121, RNF5, ROPN1L, RPA1, RPH3AL, RPL26, RPRD1A, RWDD2B, RXRA, S100A5, SAMTOR, SCARF1, SCGB2A1, SCN1A, SDAD1, SDC1, SDK2, SERINC5, SERPINA6, SF3B2, SFSWAP, SH3BP1, SHANK1, SHCBP1L, SHPK, SIK3, SKI, SKP2, SLC13A3, SLC14A1, SLC1A2, SLC25A24, SLC25A32, SLC2A12, SLC37A1, SLC6A19, SLC8B1, SLC9D1, SNTG2, SNX29, SORBS2, SOS1, SPAG17, SPAM1, SPTAN1, SPTBN1, SRBD1, SRGAP3, SRPK2, SSTR4, STAB2, STXBP1, SUN1, SUPT16H, SUPT20HL2, SV2A, SVIL, SYCP2L, SYNDIG1L, SYNGAP1, SYNPO, SYT16, SYTL3, TACO1, TAF4B, TANC2, TARBP2, TBCD, TCP11L1, TECPR2, TFAP2E, TGFBR3, THAP5, THG1L, TLL1, TM2D2, TMEM14B, TMEM14C, TMEM184C, TOR3A, TOX2, TP73, TRAK1, TRAPPC12, TRIM31, TRIM40, TRIO, TSC22D1, TTC21B, TTC22, TTI2, TTLL4, TTLL7, TTYH3, TUSC3, TXNRD1, UBE2H, UNC5D, UNC93B1, UQCRB, URGCP, UVSSA, VENTX, VPS11, WASHC4, WBP2, WSCD2, WTIP, XXYLT1, YBX3, ZBED5, ZBTB4, ZBTB45, ZDHHC16, ZIC5, ZKSCAN5, ZMYND15, ZNF256, ZNF287, ZNF331, ZNF396, ZNF415, ZNF610, ZNF672, ZNF681, ZNF816
